Gene lists read by software from the paper's tables and supplementary files (Rummagene). Names were converted to human gene symbols, whatever the organism studied; row order is not kept.

Genes (6): PPIL4, RPS21, RPSA, SRSF2, SUB1, SUPT5H
Column: pr4c00242_si_001.pdf-0-Unnamed_0

Genes (10): GTF2F1, NUCKS1, PPIL4, PPP1R8, RPS21, RPSA, SRSF2, SUB1, SUPT5H, UFM1
Column: pr4c00242_si_001.pdf-1-gene_name

Genes (10): DDX46, H3-7, INTS4, NFYC, PPP4C, RPS21, RPSA, SRSF11, SRSF2, SUB1
Column: pr4c00242_si_001.pdf-2-gene_name

Paper: PMC11459513
